Paper: PMC5465081
Gene lists read by software from the paper's tables and supplementary files (Rummagene). Names were converted to human gene symbols, whatever the organism studied; row order is not kept.

Column: 41598_2017_2404_MOESM2_ESM.xls-ESC-Transcription_factor
Caption: datasetS1
Genes (12): OTX2, NANOG, ZSCAN10, NR6A1, POU5F1, KLF4, MYCN, SOX2, ZIC3, SALL4, MYC, ZIC2

Column: 41598_2017_2404_MOESM2_ESM.xls-Brain-Transcription_factor
Caption: datasetS1
Genes (15): NR6A1, FOXG1, SOX2, ZIC1, SALL4, SOX11, PAX6, REST, SIX3, OTX2, LHX2, POU3F2, SP8, ZIC2, TCF3

Column: 41598_2017_2404_MOESM2_ESM.xls-Heart-Transcription_factor
Caption: datasetS1
Genes (10): SOX11, E2F8, MEF2A, NKX2-5, ANKRD1, MSX2, HAND2, LRRFIP1, GATA4, TBX5

Column: 41598_2017_2404_MOESM2_ESM.xls-Liver-Transcription_factor
Caption: datasetS1
Genes (10): HNF4A, PROX1, FOXA3, GATA4, ATF5, HHEX, CEBPA, NR5A2, HNF4G, NR1H4

Column: 41598_2017_2404_MOESM2_ESM.xls-Pancreas-Transcription_factor; 41598_2017_Article_2404.nxml--Transcription_factor
Caption: datasetS1
Genes (14): INSM1, ISL1, PAX6, PAX4, MNX1, NR5A2, RFX6, GLIS3, NEUROD1, ARX, ZNF165, NEUROG3, PDX1, MAFB
